Paper: PMC12279936
Gene lists read by software from the paper's tables and supplementary files (Rummagene). Names were converted to human gene symbols, whatever the organism studied; row order is not kept.

Column: 41467_2025_62032_MOESM4_ESM.xlsx-Supplementary_Data_2-Unnamed_1
Genes (956): ECM1 SNX3 LGALS3BP AZGP1 HMGB1 PSMA7 GOT1 CMBL FLNA H1-5 PAICS OCIAD2 RPL10A RPL13 GMFB CCT5 RPN1 UGT1A8 NPC2 HABP2 MYADM H2AJ PRPF40A H1-0 TUBB4B YWHAG PRDX5 ARHGDIA EEF2 CCT3 GLYAT ERLIN2 ITIH3 TPM1 RPS7 APOA2 SSB LRG1 RPS3A ACTB PSMA6 BKGD PGM2 HADHB GDI1 NME2 GSTO1 SERPINA6 DARS1 GALM ORM2 PYGL H1-10 HSPD1 SULT2A1 UBE2D2 PHB2 FABP5 MYOF UBE2V1 RPS4X RPL37A IVD AFM ACADS DUOX2 PECR FXYD5 PDLIM1 NUTF2 RHOA PSME2 PON1 ANXA11 STOM RPL5 SERPINA1 ADH5 CFL1 GMDS ITGA6 PARK7 GNPDA1 AOX1 CYP4F22 HSP90B1 CRYL1 ANXA3 HSD17B4 APOC2 NOP56 RPL15 RUVBL1 DDT RPL27A UBE2N NUCLEOLIN HRAS SET HNRNPD CYCS RPS4Y2 PRDX3 CD5L LMAN1 ALDH7A1 RPL28 ANXA4 CP LPCAT3 HIBCH C1QB GSTK1 MDH1 NUDT21 KPNB1 LUM TGFBI PGK1 ACY1 FUBP1 PPP2R1A LMNB1 GCDH XRCC5 RPS3 PGD CNOT1 SERPINA3 ALDH3A2 MLEC CLCA1 MME PDHB ARHGAP1 TXN FH HSPE1 GSTA2 VIM PRDX2 MT1X VIL1 ALDH1A1 HNRNPL CRP SERPINA5 VCL CFHR1 DCTN2 NNT H3C15 LMAN2 PIGR SLC4A1 RPS6 DECR1 TMED9 STIP1 S100A12 RAB21 SERPINF2 SEPTIN11 H2AZ2 TAGLN HNRNPF CD59 RAN PSMB4 HSD17B11 GBE1 ATAD1 VCP CXCL6 CAPNS1 NUCKS1 F2 RPS2 PTGR1 RPS25 SERPINB1 ESYT1 RPL12 SNRPD3 ALAD RAB8A SLC27A5 FKBP1A ITGA3 ATRN RPL13A HP1BP3 LTA4H ADH6 PSMB1 UTS2 RPL17 HIBADH SMCR8 WDR1 OGN FLNC AKR7L TARDBP PSMD13 CAND1 MSN AK2 SAA4 FABP1 MFAP4 EPB41L2 REEP5 CORO1C IGFALS APEH APMAP HLA-A ATP6V1A KRAS RAP1A MYLK F12 ABCB9 LGALS4 RNH1 UBA52 CORO1B HSPB1 CAPZB SLC25A13 UQCR10 GLUD1 ORM1 GGT5 CROCC PARVA APOB PTBP1 AGER HBD ACOX2 DIRAS2 F9 ECHS1 EHD2 HAO2 TST GNB1 ARPC2 CD9 FDPS CEACAM8 RPS18 ACSM2B H2AC14 C8B IL18BP ACTG1 ESD SLC25A3 SEC61A2 EPX GRHPR PTMA YWHAH ETFA AHCY IGLL5 GSTP1 FABP3 RPS15A HBG2 ADARB1 KDELR2 EZR CCT4 DDOST ARG1 ARF4 COL18A1 RPL14 HLA-DRA LONP1 DPYSL3 GZMB PGM5 CYB5A TKFC MYO1C CLU PRMT1 SPTAN1 LRRC59 SERPINA4 ADH4 SFN AKR1B1 PFN1 UBA1 ANXA2 DYSF ABCF1 VDAC2 ACAT1 COL6A1 CORO1A GNAI2 ARHGDIB BZW1 PPBP GNAI1 LTF PSMB2 HSDL2 LAMP1 RPL3 PPIA PCCB TPM4 RPS10 BLM UGDH F13A1 PFKL CAVIN1 C6 NDUFS2 CA2 ERP29 FLNB MYL6 SLC25A11 ITIH1 PSMD3 LIMS1 CAPN1 MACROH2A1 ITIH4 RHOG ECI1 HSPA5 AMBP LYZ CYP1A2 AK4 CAPG AHNAK AKR1C1 NONO RPLP0 CD44 LAMA5 PRG4 RAB14 ECH1 EBP ALDOA ARPC1B IDH1 ACAT2 CTSS ACADM HSP90AA1 COX5A SDHB CFH SLC25A5 MAOA AGXT LDHA ATP1B1 QDPR GDI2 DHRS4 GH2 ARF6 RBMXL1 CKB IGL CCT8 AKR1D1 GATM C3 H1-3 RPL30 LRPPRC HMGCL HNRNPU CYB5R3 FBLN1 SLC25A20 FMO5 PLS3 SEPTIN7 TALDO1 A1BG CAPN2 KATNAL2 CBR3 STAT1 CTNNA1 SHMT2 SERPIND1 PURA MGST2 S100A11 SCCPDH NPM1 CSTB ASPH TPI1 ATP5F1A FMO3 MYH10 COTL1 EDN2 GPD1 COL1A2 SPTBN1 SNRPD2 HSPA1B MYO1D ATP5MK ALDH5A1 HYOU1 KHK EIF5A2 RPS20 BAAT UQCRC2 AKR1A1 RPL23A PSMC5 SAE1 GOT2 ITIH2 ACSF2 VCAN IMMT UGT2B4 PRELP AKR1C4 COL1A1 PLP2 TYMP ITGA1 EPCAM SELENOP SLC25A1 C8A C4A YWHAQ RBP4 ANPEP STMN2 FERMT2 PSMB3 BCAP31 CD47 H4C1 CCT2 GANAB CAPZA1 AUH PROS1 ASPN C2 SRP9 RAB6B CNDP2 PDIA4 ARF1 RPL22 PKM DCXR FAH RPL27 HOGA1 LSS COL14A1 HM13 JAK2 NAXE HNRNPC PADI4 COPB1 TKT SUCLG1 SELENBP1 GSS VAPB TAGLN2 PSAP HSD11B1 APCS NUDT5 DCN FTL DLD COQ9 STT3A RAC1 AQP1 SUMO4 EHHADH COPA DEFA3 BHMT CCT7 CCT6A RPS12 COL6A3 C9 PTMS RPL35A RTN1 APOL1 RRBP1 PRKDC PCBP1 C5 IQGAP2 SOD2 VDAC1 HSPG2 CAT ALDH1L1 SLC25A6 LAP3 ILF3 C1RL RPS8 MAOB PSMB6 TSN ABAT SYNGR2 AP2B1 PEPD CLTC RPL29 CD55 DLST ABHD14B HSPA8 ENO1 C1R RTN4 B2M S100A6 C1QA SCARB2 ATP1A1 SF3B1 CDC42 GNG12 SH3BGRL3 APRT HPX PRDX6 ALDOC LGALS1 CALD1 SRI CCT6B SERPINC1 PDZK1 RAD23B COL6A2 KNG1 PLEC ASS1 SOD1 CTH RPL26L1 TUBA1C ADH1C ANXA5 HADHA ATP2A2 SQOR ADH1A MOGS TSPAN8 PCBD1 PC ALDH4A1 GPX1 TPPP3 CA1 MTHFD1 AIFM1 IQGAP1 PSMB7 FUCA2 HNRNPA2B1 NDUFA9 ACTN1 DPP4 MTTP GLO1 EIF3B LMNA CTNNB1 RAB10 TFRC HNMT PRDX1 TIAM1 COX7A2 YWHAB SERPINA2 TTR SAA2 ECI2 RPL18 SERPINH1 PHGDH EWSR1 ACTN4 LDHB ALDH2 BPIFB1 SNX5 RAB1A ANXA1 HSD11B2 RIDA ATP5F1B RPL23 TMT1A FUS ACADVL PSMA1 AP2M1 LRRC25 TNC CYTH3 CFI LCP1 TPM3 H2BC13 C4B HSD17B12 RPS11 RPN2 TLN1 MVP DAD1 P4HB DYNC1H1 ANXA7 S100A8 PADI2 ACOT1 FBN1 PGLYRP2 SEC61A1 H1-2 ETFDH ERH HNRNPA0 SERPING1 DNPEP HLA-DRB1 TXNDC5 PSMC2 VDAC3 HPR GHITM FASN PF4 ITGB6 VAT1 PDIA3 ACSM2A HSPA9 HNRNPK HK1 RPL7 H1-4 LAMC1 ASAH1 AOC3 TUFM NDUFS1 NDUFV1 RDX PZP HMGN1 C4BPB APOC1 GLDC AHSG SYNCRIP CDH17 COPB2 BRF1 PGM1 H3-3A PSMA5 PNMA2 SEC22B NHERF1 HSD17B13 PSMA3 CYFIP1 RSU1 CLIC1 OTC SNRPN ATP5F1C RACK1 FTCD TFG C8G SHMT1 MYL12A COX6C ARPC4 CSRP3 PRKCSH PA2G4 APOM GLS APOC3 ILK RYR2 CSRP1 RPS16 MGST1 DES ACTG2 PGAM1 ADIRF NIBAN1 PPA2 HBB TMEM109 PRDX4 LGALS3 TUBB SULT1A2 GSR SSBP1 LPA ALDH9A1 TF EIF4A1 SFPQ DEAF1 APOA4 CTSB CPS1 PCK2 OGDH PSMD11 GLOD4 DYNLL2 CRYZ UQCRC1 CANX UGT2B15 APOH HNRNPCL4 RPL7A MDH2 RPS9 CPB2 CS HRG EEF1B2 S100A13 PSMB9 RALY OLFM4 PATE4 RPL35 FBP2 TCP1 HADH ADGRV1 FBP1 HPD ACO1 H2BC21 PDLIM7 APOA1 FN1 KLKB1 S100A10 BLVRB EIF2S3B NAP1L4 ITGB1 EPHX1 ASL CAV1 JCHAIN CAP1 C4BPA GM2A DSTN DPEP1 YWHAZ CNN1 PSMA4 ATP1A4 PPIB MTARC2 MUC2 SORD NCAPH PGAM2 ATP5MG HDGF TXNDC17 SCP2 CBR1 VWF DLAT VKORC1 CES1 XRCC6 FHL1 GPI HSD17B10 RPL24 FGG KRT18 GC UGP2 GPX3 AGT CDH16 SLC25A4 ATP5PD RDH16 GPLD1 MIF RPL21 BGN RPL9 TRIM28 ACOX1 F10 TGM2 PBLD SUCLA2 ACAA2 NDUFA13 SEC31A WDR11 SAMHD1 PLG ANXA6 ARPC1A ANP32D COMT PCBP2 GGT1 MYH11 CPN2 HNRNPH3 RPL34 GAPDH C1S ZNF93 HNRNPA3 DPYSL2 SUCLG2 ADH1B COX4I1 PTGES3 C7 WARS1 H2BC14 MGST3 A2M CALB1 RPL6 HNRNPA1L2 FRMPD1 BDH2 ACOT13 HP NDST1 CALR PDIA6 ARPC5 ACSL1 VPS35 AGMAT PAFAH1B1 PEBP1 FGB APOD ALDH6A1 RPSA PHB1 RAB2A CYP3A5 VTN CNN2 FIS1 ACADSB COX7C PRKACB DDAH1 GBP2 APOE UGT2B7 ATP5PB HNRNPM ATP5F1D LPP ACO2 ACTR2 S100A9 MYH9 YWHAE MAPRE1 CPN1 ETFB GNA14 CFB HSP90AB1 GYG1 SERPINF1 RAB7A HMGCS2 GNB2 PSME1 SDHA COL12A1 EEF1G ARCN1 ALDOB RAB11A CTSD ATP5PO RPL18A FGA LRP2 RPL4 C1QC ATP5MC1 RPL11 ALDH1B1 FCGBP IDH2 SRSF7 TUBA4A PCYOX1 QPRT
